Gene lists read by software from the paper's tables and supplementary files (Rummagene). Names were converted to human gene symbols, whatever the organism studied; row order is not kept.

Genes (25): CD14, CD163, CD163L1, CD207, CD36, CD68, CLEC7A, COLEC12, CXCL16, LRP1, MARCO, MEGF10, MRC1, MSR1, OLR1, SCARA3, SCARA5, SCARB1, SCARB2, SCARF1, SCARF2, SSC4D, SSC5D, STAB1, STAB2
Column: v1.xml-Table_II-Current_NCBI_Gene_Name

Genes (24): CD14, CD163, CD163L1, CD207, CD36, CD68, COLEC12, CXCL16, LY75, MARCO, MEGF10, MRC1, MSR1, OLR1, SCARA3, SCARA5, SCARB1, SCARB2, SCARF1, SCARF2, SSC4D, SSC5D, STAB1, STAB2
Column: v1.xml-Table_III-Current_NCBI_Gene_Name

Paper: PMC4238968
